Paper: PMC13626826
Source: Rummagene, which extracts columns of genes from supplementary tables. Genes are given as human symbols even where the study used another organism, and not in the table's order.

Column: jci-136-202151-s213.xls-fig3b-gene; jci-136-202151-s213.xls-fig3c-gene
Genes (5): ASCL1, POU2F3, ATOH1, YAP1, NEUROD1
